Gene lists read by software from the paper's tables and supplementary files (Rummagene). Names were converted to human gene symbols, whatever the organism studied; row order is not kept.

Genes (5): CYLD, USP10, USP28, USP2, TNFAIP3
Column: v1.xml-Table_3-DUBs

Paper: PMC3008764
